Gene lists read by software from the paper's tables and supplementary files (Rummagene). Names were converted to human gene symbols, whatever the organism studied; row order is not kept.

Genes (9): APOA4, APOC3, FABP2, S100G, RBP2, FABP1, APOA1, B2M, MUC13
Column: 41598_2018_Article_19954.nxml--Gene
Caption: diet than in the calves that received the ad libitum milk replacer diet (Table **5**)  Upstream regulators with the most strongly predicted inhibition determined by Ingenuity Pathway Analysis from the list of differentially expressed genes in the jejuna of calves fed ad libitum vs. restricted milk replacer dietspoly rI:rC-RNAERBB2CXCL12TNFIFNGTLR7IFNA2IFNB1lipopolysaccharideionomycinTLR3FOXO3TCRSTAT4MAPK8IRF5PPARATLR9Growth hormonelactacystin

Genes (20): AQP7, KBTBD7, ANXA10, GAL3ST2, RCAN1, OLFM4, GSTO1, PMP22, CYP4B1, B4GALNT2, ADCY6, CA9, TMEFF1, CPO, MT1A, REM1, CPA1, IDO2, CRYAB, MACC1
Column: 41598_2018_Article_19954.nxml--Symbol

Genes (14): ERBB2, TLR9, CXCL12, PPARA, STAT4, FOXO3, IFNB1, TNF, IFNG, IRF5, IFNA2, TLR3, TLR7, MAPK8
Column: 41598_2018_Article_19954.nxml--Upstream_Regulator

Paper: PMC5785999
